Paper: PMC5221868
Gene lists read by software from the paper's tables and supplementary files (Rummagene). Names were converted to human gene symbols, whatever the organism studied; row order is not kept.

Column: gnl-11-112.nxml--Transcription_factor
Caption: were identified as crucial TFs involved in the development of HCC and listed in **Table 4**  Top 10 Transcription Factors Covering the Most Downstream Differentially Expressed Genes Involved in the Development of Hepatocel-lular CarcinomaZNF354CNFATC2ARID3ABRCA1FOXD1ZNF263FOXO3GATA3FOXL1NR4A2
Genes (10): ARID3A, BRCA1, FOXD1, FOXL1, FOXO3, GATA3, NFATC2, NR4A2, ZNF263, ZNF354C
